Gene lists read by software from the paper's tables and supplementary files (Rummagene). Names were converted to human gene symbols, whatever the organism studied; row order is not kept.

Genes (235): A2M ABCB1 ABCG2 ACKR1 ADAM15 ADAMTS1 ADCY4 ADGRL4 ADIRF AHNAK ANXA2 AP1S2 APP AQP1 ARHGAP29 ARL2 BCAM BCAP31 BHLHE40 BMPR2 BST2 CALCRL CAV1 CAV2 CAVIN1 CAVIN2 CCDC85B CCL14 CD151 CD200 CD320 CD34 CD59 CD74 CD81 CD93 CDC37 CDKN1A CEBPD CFI CLDN5 CLEC14A CLIC4 CLU CNN3 COL15A1 COL4A1 COL4A2 CRIP2 CTNNAL1 CTSC CYB5R3 CYYR1 DIPK2B DUSP23 ECSCR EFNA1 EGFL7 EHD4 ELK3 EMCN EMP1 EMP2 ENG ENTPD1 EPAS1 EPHX1 ESAM ETS2 EVA1C FAM167B FCGRT FKBP1A FLOT1 FLT1 GADD45B GAS6 GIMAP4 GIMAP5 GIMAP7 GJA1 GNAI2 GNG11 GSN GUK1 HEG1 HES1 HLA-DMA HLA-DRB1 HLA-DRB5 HLA-E HSPG2 HTRA1 HYAL2 ICAM1 ICAM2 ID1 ID3 IFI16 IFI27 IFITM1 IFITM2 IFITM3 IGFBP2 IGFBP4 IGFBP7 IL33 IL3RA IL6ST INSR ITGA6 ITGB1 ITM2A ITM2B JAM2 KLF2 KLF4 KTN1 LAPTM4A LDB2 LDHA LEPROT LHFPL6 LIFR LIMS2 LMCD1 LPAR6 MCTP1 MEF2C MGP MGST2 MMRN2 MPZL2 MSN MYH9 MYL12A NCOA7 NDRG1 NECTIN2 NEDD9 NFIB NHERF2 NNMT NOSTRIN NPDC1 NRP1 NUCB1 OLFM1 PALMD PDLIM1 PECAM1 PIK3R3 PLAT PLK2 PLPP3 PLSCR1 PLVAP PMP22 PNP PPFIBP1 PPIC PRCP PRSS23 PTMS PTPRB PTTG1IP RAB11A RAB13 RAC1 RAI14 RAMP2 RAMP3 RDX RHOC RNASE1 S100A10 S100A13 S100A16 S100A6 S1PR1 SDCBP SEC14L1 SELENOW SELP SERPING1 SERTAD1 SH3BP5 SLC2A3 SLC3A2 SLCO2A1 SOCS3 SOX18 SPARC SPARCL1 SPRY1 SPTBN1 STOM SWAP70 TACC1 TAGLN2 TCF4 TFPI TGFBR2 TGFBR3 THBD TIE1 TIMP3 TINAGL1 TJP1 TM4SF1 TM4SF18 TMEM109 TMEM204 TMEM255B TMEM88 TMSB10 TNFRSF1A TPD52L1 TPM3 TPM4 TPST2 TSC22D1 TSHZ2 TSPAN4 TSPAN7 TXNIP UACA UPP1 VAMP5 VIM VWA1 VWF WWTR1 YBX3 ZFP36
Column: 41467_2022_33780_MOESM3_ESM.xlsx-Table_S8-Unnamed_6

Genes (57): ANKRD12 ANXA1 ARHGDIB B2M BIRC3 BTG1 CCNH CD2 CD3D CD3E CD44 CD52 CD69 CREM CRIP1 CXCR4 CYTIP EML4 EZR FXYD5 FYB1 FYN GPR183 HLA-A HLA-B HSP90AA1 HSPA8 HSPD1 HSPH1 IL2RG IL32 IL7R JUND KLF6 LEPROTL1 LTB NR3C1 NR4A2 PBXIP1 PDE4B PTPRC RGCC RGS1 RHOH S100A4 SAMSN1 SARAF SLC2A3 SPOCK2 SRGN STK17B TNFAIP3 TSC22D3 TSPYL2 YPEL5 ZFP36L2 ZNF331
Column: 41467_2022_33780_MOESM3_ESM.xlsx-Table_S9-Unnamed_6

Genes (127): ACADVL ADIRF AGR2 ALDH2 ANXA2 AQP3 ASS1 ATF3 ATP1B1 AZGP1 BACE2 BAG1 CD151 CD59 CD63 CD82 CD9 CEBPD CFB CHPT1 CLDN3 CLDN4 CLDN7 CLU CP CRABP2 CRACR2B CREB3L1 CTSB CXADR CXCL17 DDR1 DHRS3 DSP EFNA1 EHF ELF3 EPCAM EPHX1 FHL2 FXYD3 GDF15 GLUL GNPTAB GPRC5A GSTP1 HES1 HIGD1A ID1 JUP KLF5 KLK11 KRT18 KRT19 KRT7 KRT8 KRTCAP3 LCN2 LGALS3 LGALS3BP LIMCH1 LTF LXN LY6E MDK MGP MMP7 MPZL2 MT-ATP6 MT-ATP8 MT-CO1 MT-CO2 MT-CO3 MT-CYB MT-ND1 MT-ND3 MT-ND4 MT-ND4L MT-ND5 MUC3A NCOA7 NFIB NPC2 OAT PDZK1IP1 PERP PHLDA2 PIGR PIM3 PLAAT4 PLPP2 PNPLA2 PPDPF PPP1R1B PRSS22 PTPRK RARRES1 S100A11 S100A13 S100A6 SCCPDH SCUBE2 SDC4 SELENBP1 SERINC2 SLC40A1 SLC44A4 SLPI SOD2 SOX9 SPINT1 SPINT2 SQSTM1 SRI TACSTD2 TM4SF1 TMEM59 TNFSF10 TSC22D1 TSPAN1 TSPAN3 TSPAN6 TSPAN8 WFDC2 XBP1 ZFP36L1 ZG16B
Column: 41467_2022_33780_MOESM3_ESM.xlsx-Table_S10-Unnamed_6

Genes (70): ANXA1 ARHGDIB B2M BTG1 CACYBP CALM1 CCL5 CCNH CD2 CD3D CD3E CD3G CD52 CD69 CD7 CD8A CD96 CLEC2B CORO1A CREM CRIP1 CST7 CTSW CXCR4 CYTIP DNAJA1 DNAJB1 DOK2 DUSP2 EVL FYB1 GZMA GZMK HCST HLA-A HLA-B HLA-C HSP90AA1 HSPA1A HSPA8 HSPD1 HSPE1 HSPH1 IL2RG IL32 IL7R LCP1 LEPROTL1 MYADM NKG7 PPP1R2 PTPRC PTPRCAP RAC2 RGCC RGS1 RPS27 RPS29 SARAF SH3BGRL3 SOD1 SRGN SRSF7 STK17A TMSB4X TNFAIP3 TSC22D3 TUBA4A YPEL5 ZFP36L2
Column: 41467_2022_33780_MOESM3_ESM.xlsx-Table_S11-Unnamed_6

Genes (166): ACTB AIF1 AKR1B1 ALDH2 ALOX5AP ARPC1B ARPC2 ARPC3 ARPC5 ARRB2 ASAH1 ATP6V1F BAG3 BCL2A1 C1QA C1QB C1QC CALHM6 CAPG CD300A CD302 CD4 CD53 CD68 CD74 CD83 CD86 CEBPB CEBPD CFL1 CHMP1B CKLF CLEC7A CNPY3 COTL1 CPVL CSF1R CSF2RA CST3 CSTB CTSB CTSC CTSD CTSH CTSS CTSZ CXCL16 CYBA CYBB CYRIB DSE EIF4A1 EIF4A3 FCER1A FCER1G FCGR2A FCGR2B FCGR3A FCGRT FGL2 FTH1 FTL FYB1 GABARAP GLIPR1 GLUL GPR183 GRN HAVCR2 HCK HCLS1 HERPUD1 HIF1A HLA-DMA HLA-DMB HLA-DPA1 HLA-DPB1 HLA-DQA1 HLA-DQB1 HLA-DRA HLA-DRB1 HLA-DRB5 HMOX1 HSPA6 HSPB1 IER3 IER5 IFI30 IFNGR1 IGFLR1 IGSF6 IL18 IL1B INSIG1 ITGB2 ITM2B JAML LAIR1 LAPTM5 LCP2 LGALS1 LGALS9 LILRB4 LIMS1 LITAF LSP1 LST1 LY86 LYZ MACROH2A1 MAFB MAN2B1 MAP3K8 MFSD1 MGAT1 MNDA MS4A6A MS4A7 MT2A NFKBIA NINJ1 NPC2 PAK1 PEA15 PFN1 PLAUR PLD4 PLEK PLIN2 PLSCR1 PLXDC2 PPA1 PPT1 PSAP PYCARD RAB31 REL RGS1 RGS10 RGS2 RHOG RNASE6 RNASET2 RNF130 S100A11 SAMHD1 SAT1 SERPINA1 SERPINB1 SERPINB9 SGK1 SOD2 SPI1 SRGN TBXAS1 TGFBI TIMP1 TMSB10 TMSB4X TUBA1B TYMP TYROBP UCP2 VAMP8 VSIR YWHAH
Column: 41467_2022_33780_MOESM3_ESM.xlsx-Table_S12-Unnamed_6

Genes (171): ABCC4 ABHD12 ACSL3 AGR2 AHCY ALDH1A3 AMACR ARFGEF3 ARFIP2 ARG2 ARHGEF38 ATP5MC2 ATP6V1G1 AZGP1 BCAM CANT1 CD24 CENPX CKB CLDN3 CNPY2 COX16 CPE CREB3L1 CREB3L4 CYB5A DCXR DDT DHCR24 DHRS7 DSC2 EEF1G EEF2 ELAPOR1 ELF3 ENTPD5 EPCAM ERG ERGIC1 FAAH FOLH1 FOXA1 FXYD3 GALNT7 GDF15 GLMP GLO1 GNB2 GOLM1 GPR160 GUCY1A1 H1-0 H2AJ HDLBP HEBP2 HINT1 HMG20B HOXB13 HPN HSP90B1 IDH1 IMPDH2 KCNN4 KDELR2 KLK2 KLK3 KLK4 KRT18 KRT8 LMAN1 LRRC26 MAGED1 MARCKSL1 MBOAT2 MGST1 MIF MLPH MPC2 MT-ATP6 MT-ATP8 MT-CO1 MT-CO2 MT-CO3 MT-CYB MYO6 NECAB3 NEDD4L NKX3-1 NME2 NME4 NPDC1 NPY NUPR1 OR51E2 P4HB PCBD1 PDE9A PDIA3 PDIA5 PDLIM3 PDLIM5 PEBP1 PLA2G7 PLPP1 PLPP5 PMEPA1 PODXL2 PPDPF PPIB PPP1R1B PPP3CA PRAC1 PRDX2 PRDX4 PRSS8 PTGR1 PTMS PTRHD1 PYCR1 RAB3B RACK1 RDH11 REXO2 RHPN2 RPL10A RPL12 RPL29 RPL36 RPL37A RPL7A RPLP0 RPS15 RPS18 RPS5 RPS8 SCARB2 SEC11C SEZ6L2 SH3RF1 SH3YL1 SLC25A6 SLC39A6 SLC39A7 SLC44A4 SLC45A3 SMS SORD SOX4 SPDEF SPINT2 SPOCK1 STEAP1 STEAP2 STEAP4 SYNGR2 TACSTD2 TCEA3 TFF3 TM7SF2 TMC5 TMED3 TMEM141 TMPRSS2 TPD52 TRPM4 TSPAN1 TSPAN13 TSTD1 UGDH UQCRQ XBP1
Column: 41467_2022_33780_MOESM3_ESM.xlsx-Table_S13-Unnamed_6

Genes (237): ABHD12 ACP3 ADI1 AGR2 AGTRAP ALDH1A3 ALKBH7 AMD1 ANXA3 ANXA5 AP1M2 APLP2 ARFGAP3 ARFGEF3 ARG2 ARHGAP6 ATP2C1 ATP5MC2 ATP5ME ATP5MF ATP5PD ATP6AP1 ATP6V0E2 ATP6V1G1 AZGP1 BASP1 BCAM BEX3 BNIP3 BRI3 CANT1 CD151 CD24 CD63 CD9 CDH1 CENPX CKB CLDN3 CLDN7 CMPK1 CNPY2 COL9A2 COX16 COX8A CPE CPNE3 CREB3L1 CREB3L4 CRYL1 CSGALNACT1 CYB5A DCXR DDT DEGS1 DHRS7 DSTN ECHS1 EEF2 ELAPOR1 ENPP5 ENTPD5 EPCAM ERGIC1 F3 FKBP1A FOLH1 FOXA1 FXYD3 GDF15 GFUS GLMP GLO1 GNB2 GNG10 GOLM1 GPR160 GRINA GTF3C6 GUCY1A1 H1-0 H2AC6 H2AJ HDLBP HEBP2 HEXB HINT1 HMG20B HOMER2 HOXB13 HPN HSD17B4 IDH1 KDELR1 KDELR2 KLK2 KLK3 KLK4 KRT18 KRT8 LAMP2 LMAN1 LRRC26 MAGED1 MAP7 MARCKSL1 MGST1 MICOS10 MIF MLEC MLF2 MLPH MPC2 MSMB MUC3A MYDGF MYO6 NANS NDUFA7 NDUFB1 NDUFB4 NDUFC1 NECAB3 NEDD4L NENF NKX3-1 NME3 NME4 NPDC1 NPY NUPR1 OR51E2 P4HB PCBD1 PDE9A PDIA3 PDLIM5 PEBP1 PEX10 PFN2 PHPT1 PLA2G2A PLA2G7 PLPP1 PLPP5 PMEPA1 PNKD PODXL2 POLR2L PPDPF PPIB PPP1R1B PPP3CA PRAC1 PRDX2 PRDX3 PRDX4 PRDX6 PRSS8 PRXL2A PTGR1 PTMS PTOV1 PYCR1 RAB18 RAB3B RASEF RDH11 REXO2 RHPN2 ROMO1 RPN2 SCARB2 SEC11C SEC61B SEC61G SEC62 SERF2 SERINC5 SEZ6L2 SFN SH3RF1 SH3YL1 SLC25A6 SLC30A4 SLC39A6 SLC39A7 SLC44A4 SLC45A3 SMCO4 SMS SNRPN SORD SPDEF SPINT1 SPINT2 SPOCK1 SRP9 SSR4 STEAP1 STEAP2 STEAP4 SYNGR2 TACSTD2 TBCA TCEA3 TFF3 TM7SF2 TM9SF2 TM9SF3 TMC5 TMED10 TMED2 TMED3 TMED9 TMEM106C TMEM141 TMEM205 TMEM258 TMEM45B TMEM59 TMEM87A TMPRSS2 TPD52 TRPM4 TSPAN1 TSPAN13 TSPAN8 TSTD1 TUSC3 UBE2E3 UGDH UQCR10 UQCRQ WBP1 XBP1 ZG16B
Column: 41467_2022_33780_MOESM3_ESM.xlsx-Table_S14-Unnamed_6

Genes (66): AHSA1 BAG3 BCAS2 BTG1 CACYBP CCL5 CCNH CD2 CD3D CD3E CD3G CD52 CD69 CHORDC1 CXCR4 CYCS CYTIP DEDD2 DNAJA1 DNAJB1 DNAJB4 DNAJB6 DOK2 DUSP1 DUSP2 EVL FKBP4 FYB1 HCST HSP90AA1 HSP90AB1 HSPA1A HSPA1B HSPA6 HSPA8 HSPD1 HSPE1 HSPH1 IL32 IL7R JUN LTB MRPL18 NEU1 NR4A1 PPP1R15A PPP1R2 PTPRC PTPRCAP RAC2 RGS2 RPS27 RPS29 S100A4 SERPINH1 SOD1 SRSF7 TAGAP TSC22D3 TSPYL2 TUBA4A TXNIP UBB UBC ZFAND2A ZFP36L2
Column: 41467_2022_33780_MOESM3_ESM.xlsx-Table_S15-Unnamed_6

Genes (72): ACTB ADGRE5 ANXA1 ARHGDIB ARPC2 B2M BTG1 CACYBP CALM1 CCL4 CCL5 CCND3 CD247 CD3E CD52 CD53 CD69 CD7 CLEC2B CORO1A CRIP1 CST7 CTSW CYBA DNAJB1 DOK2 DUSP2 EVL GNG2 GNLY GZMA GZMB GZMH GZMM HCST HLA-A HLA-B HLA-C HOPX HSP90AA1 HSPA1A HSPA1B HSPA6 HSPA8 HSPD1 HSPE1 HSPH1 IFITM1 IFITM2 IL2RG IL32 ITGB2 KLF2 KLRB1 KLRD1 KLRK1 LCP1 LSP1 MYL12A NKG7 PFN1 PLAAT4 PRF1 PTPRC PTPRCAP RAC2 S100A4 SH3BGRL3 TMSB4X TUBA4A TXNIP TYROBP
Column: 41467_2022_33780_MOESM3_ESM.xlsx-Table_S16-Unnamed_6

Genes (134): ADGRE5 AKAP13 ALOX5AP ANXA1 ARHGAP9 ARHGDIB ARL4C ATP1B3 AUTS2 B2M BTG1 CALM1 CBLB CCL5 CD2 CD3D CD3E CD3G CD44 CD52 CD53 CD69 CD7 CD8A CD8B CD96 CDV3 CHD1 CITED2 CLEC2B CLEC2D CREM CRIP1 CSRNP1 CTSW CXCR4 CYTIP DDX24 DUSP2 EML4 ETS1 EZR FAM177A1 FOSL2 FTH1 FYB1 FYN G3BP2 GABARAPL1 GNG2 GPR65 GSPT1 GZMB H1-10 H4C3 HCST HLA-A HLA-B ID2 IDS IL2RG IL32 IL7R ITGAE JUND KLF6 KLRC1 KLRD1 KLRK1 LCK LCP1 LDHA LDLRAD4 LEPROTL1 LSP1 MBNL1 MCL1 METRNL MYADM NDUFS5 NR3C1 NR4A2 PABPC1 PARP8 PDCD4 PDE4B PDE4D PGK1 PIK3R1 PNRC1 PPP2R5C PRF1 PTGER4 PTMA PTPN22 PTPRC PTPRCAP RANBP2 RBM38 RGCC RGS1 RORA RUNX3 S100A4 SAMSN1 SARAF SELENOK SFPQ SH2D2A SH3BGRL3 SKIL SLC7A5 SPOCK2 SRGN SRSF2 SRSF7 STAT4 STK17A STK17B SYTL3 TENT5C TGFB1 TMSB4X TNFAIP3 TSC22D3 TSPYL2 TUBA4A UBE2S VIM WIPF1 YPEL5 YWHAZ ZFP36L2 ZNF331
Column: 41467_2022_33780_MOESM3_ESM.xlsx-Table_S17-Unnamed_6

Genes (129): ACTG1 ALDH2 ALDOA ANXA2 AQP3 ASS1 ATF3 ATP1B1 BAG1 BTG2 BTG3 CAPN1 CCN1 CD82 CD9 CEBPD CLDN1 CLDN4 CLDN7 CLU CRABP2 CSRP1 CTSB CTSD CTSH CXADR CYP4B1 DDIT4 DDR1 DHRS3 DMKN DSP DST EFNA1 EGR1 EHF ELF3 EMP2 ERRFI1 ETS2 F11R FHL2 FOS FOSB FXYD3 GADD45A GLUL GPRC5A GSTP1 HES1 HSPB1 ID1 IER2 IER3 IGFBP2 IGFBP3 IRF6 ISYNA1 JUP KLF10 KLF4 KLF5 KRT15 KRT17 KRT18 KRT19 KRT5 KRT7 KRT8 LAMB3 LGALS3 LGALS3BP LIMA1 LY6E MAFF MAOA MDK MEIS2 MPZL2 MT-ATP8 MT-CO1 MT-CO3 MT-CYB MT-ND1 MT-ND3 MT-ND4 MT-ND4L MT1X NUPR1 PDLIM1 PERP PHLDA2 PHLDA3 PKM PLP2 PLPP2 PRDX5 PRSS22 RHOB RND3 S100A11 S100A14 S100A16 S100A2 S100A6 SCPEP1 SDC1 SDC4 SELENOP SERINC2 SERPINB5 SFN SGK1 SLC14A1 SLC1A5 SLPI SOX15 SPINT2 SQSTM1 TACSTD2 TM4SF1 TNFSF10 TNS4 TOB1 TRIM29 TSC22D1 WFDC2 YBX3 ZFP36L1
Column: 41467_2022_33780_MOESM3_ESM.xlsx-Table_S18-Unnamed_6

Genes (159): ADI1 AGR2 ALKBH7 AMD1 ANKRD37 APEX1 ATF3 ATP5MC2 ATP6V1G1 BAG3 BCAM BNIP3 CCT4 CD24 CENPX CKB CLDN3 CLDN4 COL9A2 CREB3L4 CRYL1 DDIT4 DEGS1 DHRS7 ECHDC2 EEF1G EEF2 EPCAM ERG ERGIC1 F3 FAAH FASN FOLH1 GPR160 GTF3C6 H1-0 H2AJ HES4 HINT1 HOXB13 HPN HSPA5 HSPA6 IDH1 IER2 IMPDH2 INSIG1 KCNN4 KLK11 KLK2 KLK4 KRT18 KRT8 LRRC26 MAP1LC3A MARCKSL1 MDK MESP1 METTL26 MIF MLPH MPC2 MRPL57 MRPS26 MT-ND3 MYO6 NDRG3 NDUFA7 NDUFB10 NDUFB4 NDUFV2 NME3 NME4 NUPR1 ODC1 P4HB PDE9A PDLIM5 PEBP1 PEX10 PLPP1 PODXL2 PPDPF PPP1R15A PPP3CA PRAC1 PRDX2 PRDX3 PRSS8 PSMB5 PTGR1 PTRHD1 PYCR1 QDPR RACK1 RALBP1 RASD1 REXO2 RGS10 RHOB RPL11 RPL12 RPL14 RPL15 RPL22 RPL29 RPL31 RPL35A RPL36 RPL36A RPL37A RPL39 RPL5 RPL6 RPL7 RPL7A RPL8 RPLP0 RPLP1 RPS15 RPS15A RPS18 RPS2 RPS24 RPS3A RPS4X RPS4Y1 RPS5 RPS7 RPS8 SAP18 SERPINH1 SFN SLC25A6 SLC45A3 SMIM22 SMS SOX4 SPDEF SPON2 STEAP2 TACSTD2 TCEAL9 TKT TMEM141 TMEM87A TMSB15A TRPM4 TRPM8 TSPAN13 TSTD1 TXN UBB UGDH UQCRH UQCRQ VAT1 ZFAND2A
Column: 41467_2022_33780_MOESM3_ESM.xlsx-Table_S19-Unnamed_6

Genes (315): ABCC4 ABHD2 ACAA1 ACLY ACP3 ACSL3 ADH5 ADI1 ADIRF AFF3 AGR2 AGTRAP ALDH1A3 ALOX15B AMD1 ANAPC11 ANG ANKH ANO7 ANPEP ANTXR2 ANXA3 APLP2 AR ARG2 ARHGAP6 ARL1 ASAH1 ATP2C1 ATP5IF1 ATP5MF ATP6AP1 ATP6V0B ATP6V0E2 AZGP1 BCAM BEX3 BNIP3 BSG CALR CANT1 CANX CCK CCPG1 CD151 CD24 CD38 CD46 CD63 CD9 CDC42EP5 CDH1 CENPX CHID1 CHRM1 CKB CLDN3 CLSTN1 CNDP2 COA3 COX5B COX6A1 COX7A2 COX8A COXFA4 CPE CREB3L4 CST3 CYB561 CYB5A DBI DCXR DDT DHCR24 DHRS7 DMXL1 DNAJC3 DPM3 DPP4 DSP EBP ELAPOR1 ENDOD1 EPHX2 ERBB3 ERG28 ERGIC1 ERLEC1 ERP29 FAAH FADS2 FAM162A FAM174B FAM3B FASN FDFT1 FKBP2 FLNB FOXA1 FXYD3 GADD45G GALNT7 GFPT1 GLMP GLUD1 GMPR GNMT GOLGB1 GOLM1 GOLM2 GREB1 GTF3C6 H1-0 H1-2 H2AC6 H2AJ HDLBP HERPUD1 HM13 HMG20B HOMER2 HOXB13 HSP90B1 IDH1 IGFBP2 IL1R1 KDELR2 KIF22 KLK2 KLK3 KLK4 KRT18 KRT8 KRTCAP3 LAMP2 LGALS3BP LIFR LMAN1 LMAN1L LRRC26 MAGED2 MBOAT2 MESP1 MGST1 MGST3 MIA3 MICOS10 MIEN1 MIF MLEC MLPH MME MPC2 MRPL57 MSMB MSMO1 MT-ATP6 MT-ATP8 MT-CO1 MT-CO2 MT-CYB MT-ND1 MT-ND2 MT-ND3 MT-ND4 MT-ND4L MT-ND5 MT1E MYBPC1 MYDGF NAAA NANS NBL1 NCAPD3 NCOA4 NDRG1 NDUFC1 NEDD4L NEFH NENF NIPAL3 NKX3-1 NME3 NME4 NPDC1 NUPR1 P4HB PAK1IP1 PARK7 PDIA3 PDIA4 PDIA5 PDIA6 PDLIM5 PEBP4 PGM3 PHPT1 PLPP1 PLPP5 PMEPA1 PNKD PPDPF PPIB PRAC1 PRDX4 PRSS8 PSAP PTMS PTPRF RAB13 RAB27A RAB3B RAB4A RAMP1 RBM47 RCAN3 RCN1 RDH11 REEP5 RNASE4 RPN2 RPS27L RRBP1 SAR1B SCARB2 SCD SEC11C SEC61A1 SEC61B SEC61G SEC62 SELENOP SELENOS SEMA3C SERF2 SERINC2 SERINC5 SEZ6L2 SLC12A2 SLC2A12 SLC30A4 SLC39A10 SLC39A6 SLC39A7 SLC44A4 SLC45A3 SMCO4 SMS SOCS2 SOD3 SORD SPCS1 SPCS2 SPDEF SPINT1 SPINT2 SPON2 SSR3 SSR4 STARD3NL STEAP1 STEAP2 SULT2B1 SYNGR2 SYT7 SYTL1 TACSTD2 TBX3 TFF3 TM7SF2 TM9SF2 TM9SF3 TMBIM6 TMCO1 TMED10 TMED2 TMED3 TMED9 TMEM134 TMEM141 TMEM14B TMEM14C TMEM179B TMEM205 TMEM220 TMEM254 TMEM256 TMEM258 TMEM59 TMEM79 TMEM9 TMEM98 TMPRSS2 TNFSF10 TPD52 TRPM4 TSPAN1 TSPAN8 TSPO TSTD1 TUSC3 TXNDC17 UPK3A UQCR10 UQCR11 UQCRQ VEGFA VSIG2 WBP1 WDR83OS XBP1 YIPF1 ZBTB20 ZG16B ZNF761
Column: 41467_2022_33780_MOESM3_ESM.xlsx-Table_S20-Unnamed_6

Genes (182): A2M ACTA2 ACTN4 ADAMTS1 ADIRF ALDOA ANXA6 ARID5B ATF3 BCAM BGN BTG2 C1QTNF1 C1S CALD1 CALM2 CAV1 CAV2 CAVIN1 CAVIN3 CD151 CD59 CD63 CD81 CDKN1A CEBPB CEBPD CLMN CNN3 COL14A1 COL18A1 COL1A1 COL1A2 COL4A2 COL6A1 COL6A2 COX4I2 COX7A1 COXFA4L2 CPE CRIP1 CRIP2 CRISPLD2 CRTAP CRYAB CSRP2 CST3 CYB5R3 DBNDD2 DSTN ECRG4 EDNRA EFHD1 EGR1 EHD2 EPAS1 EPHX1 EPS8 ESAM FILIP1L FLNA FOS FOSB FRZB FXYD1 FXYD6 GADD45B GAS6 GEM GGT5 GJA4 GPX3 GSN GUCY1A1 GUCY1B1 HCFC1R1 HES4 HIGD1B ID3 IFITM1 IFITM2 IFITM3 IGFBP2 IGFBP4 IGFBP5 IGFBP6 IGFBP7 ILK ISYNA1 ITGB1 JAG1 JUN JUNB KLF9 LAPTM4A LBH LGALS1 LGALS3BP LGI4 LHFPL6 MAP1B MAP3K20 MAT2A MCAM MFGE8 MGLL MGP MGST3 MT1A MT1E MT1M MT2A MTHFD2 MUSTN1 MYC MYH11 MYL6 MYL9 MYLK MYO1B NBL1 NDRG2 NOTCH3 NR2F2 NR4A1 PALLD PCOLCE PDGFRB PHLDA1 PKIG PLAC9 PLPP3 PMP22 PPP1R12A PPP1R14A PTK2 PTMS PTP4A3 RARRES2 RASD1 RASL11A RBPMS RCAN2 RERG RGS5 RHOB RTL8C S100A4 S100A6 SELENOM SELENOW SEPTIN7 SERPING1 SH3BGRL SLIT3 SMIM3 SOCS3 SOD3 SORBS3 SPARC SPARCL1 STEAP4 STOM SYNPO2 TAGLN TCEAL4 TGFB1I1 THY1 TIMP1 TIMP3 TINAGL1 TNS1 TPM1 TPM2 TPM4 TSC22D1 TUBA1A UBA2 VIM ZEB2 ZFP36 ZFP36L1
Column: 41467_2022_33780_MOESM3_ESM.xlsx-Table_S21-Unnamed_6

Genes (88): AFF3 ARHGAP24 ARRDC2 BANK1 BCL2 BRD4 BTG1 CCR7 CD37 CD55 CD69 CD74 CD79A CD83 CNN2 CXCR4 DAZAP2 EEF2 EML4 EMP3 EZR FAM107B FCMR FOXP1 FUS HNRNPL ID3 JUND LAPTM5 LDLRAD4 LIMD2 LSM7 LY9 LYN MBP MEF2C MKNK2 MS4A1 NFATC1 NIBAN3 NOP53 NR4A2 OAZ1 ODC1 PABPC1 PDE4B PFDN5 PMAIP1 PNRC1 PPP1CC PRKCB PTMA RALGPS2 RBM38 REL RELB RHOH RNMT RPL13A RPL17 RPL18 RPL18A RPL6 RPS11 RPS16 RPS19 RPS2 RPS20 RPS23 RPS26 RPS5 RPSA RUBCNL SF1 SFPQ SKIL SMAP2 SMCHD1 SNX9 SRRM2 TAMALIN TCF4 TGFB1 TLE5 TMEM259 UBALD2 VPS37B YBX3
Column: 41467_2022_33780_MOESM3_ESM.xlsx-Table_S22-Unnamed_6

Genes (34): BANK1 CCR7 CD37 CD52 CD53 CD55 CD74 CD79A CD83 CMTM6 CYBA EEF1B2 EZR HLA-DPA1 HLA-DPB1 HLA-DQA1 HLA-DQB1 HLA-DRA HLA-DRB1 HSPE1 IRF8 LAPTM5 LIMD2 LTB LY9 MS4A1 PTPRCAP REL RPL21 RPLP2 RPS23 RPS27 RPSA UCP2
Column: 41467_2022_33780_MOESM3_ESM.xlsx-Table_S23-Unnamed_6

Genes (85): AHSA1 ANKRD12 ARHGAP24 ARHGEF1 BANK1 BCL2 BCL2A1 CACYBP CD37 CD55 CD69 CD74 CD79A CD83 CNN2 CTSZ DEDD2 DNAJB1 EEF2 EMP3 FCMR FKBP4 FOXP1 GPBP1 HSP90AB1 HSPA1A HSPA1B HSPA4 HSPA6 HSPB1 HSPD1 HSPE1 HSPH1 ID3 IER5 IRF8 JUND LGALS1 LIMD2 LTB MEF2C MKNK2 MRPL18 MS4A1 NCF1 NFKB1 NFKBID NIBAN3 NR4A1 ODC1 PFDN5 PMAIP1 PPP1R15A PTGES3 RALGPS2 REL RELB RNASET2 RPL13A RPL17 RPL18 RPL18A RPL6 RPLP0 RPS11 RPS16 RPS19 RPS2 RPS20 RPS23 RPS26 RPS5 RPSA SMCHD1 SNX3 SOD1 STIP1 TAMALIN TCF4 TNFSF9 TUBA1B UBALD2 UBC UBE2S VPREB3
Column: 41467_2022_33780_MOESM3_ESM.xlsx-Table_S24-Unnamed_6

Genes (90): ADGRE5 ANXA1 ARHGDIB BTG1 CACYBP CCL4 CCL4L2 CCL5 CCNH CD2 CD3D CD3E CD3G CD52 CD69 CD7 CD8A CD96 CITED2 CLEC2B CORO1A CREM CST7 CTSW CXCR4 CYTIP DDIT4 DNAJA1 DNAJB1 DOK2 DUSP1 DUSP2 EVL GZMA H3-3B HCST HLA-A HLA-B HSP90AA1 HSPA1A HSPA1B HSPA6 HSPA8 HSPD1 HSPE1 HSPH1 ID2 IFNG IL2RG IL32 ITM2C JUN JUNB KLF6 KLRK1 LCK LEPROTL1 LSP1 MYADM NEU1 NKG7 NR4A2 PARP8 PIK3R1 PPP1R2 PTPRC PTPRCAP RAC2 RGCC RGS1 RGS2 SAMSN1 SARAF SELENOK SRGN SRSF2 SRSF7 STK17A STK17B SYTL3 TAGAP TMSB4X TNFAIP3 TSC22D3 TSPYL2 TUBA4A YPEL5 ZFAND2A ZFP36L2 ZNF331
Column: 41467_2022_33780_MOESM3_ESM.xlsx-Table_S25-Unnamed_6

Genes (155): ACTB AIF1 ANXA5 AP1S2 AREG ARPC1B ARPC3 ARRB2 ASAH1 ATP1B3 ATP5F1E ATP6V0C BAG3 BCL2A1 BRI3 C5AR1 CARD16 CCL3 CD14 CD302 CD44 CD48 CD52 CD55 CD68 CEBPB CEBPD CFD CFLAR CFP CHMP1B CLEC7A CORO1A COTL1 CPVL CSF3R CST3 CSTA CSTB CTSB CTSS CTSZ CXCL2 CXCL8 CYBA CYBB EFHD2 EMP3 EREG FCER1G FCGR2A FCN1 FGL2 FGR FPR1 FTH1 FTL G0S2 GABARAP GLUL GMFG GRINA GRN GSTO1 H3-3A HCK HCLS1 HCST HIF1A HLA-DRA HLA-DRB1 HSP90AA1 HSPA6 HSPB1 HSPE1 IER3 IER5 IFI30 IFITM2 IL1B ITGB2 KDM6B LAPTM5 LCP2 LGALS1 LILRB2 LIMS1 LITAF LSP1 LST1 LYZ MAFB MAP3K8 MGAT1 MNDA MS4A6A MS4A7 MXD1 NAMPT NCF2 NFKB1 NFKBIA NFKBIZ NINJ1 NPC2 OAZ1 PFN1 PILRA PLAUR PLEK PLIN2 PNRC1 PPIF PSAP PTPRE PYCARD RAB31 RGS2 RHOG RILPL2 RNASEK RNASET2 RNF130 S100A10 S100A11 S100A4 S100A6 S100A8 S100A9 SAMSN1 SAT1 SERPINA1 SERPINB1 SH3BGRL3 SLC11A1 SLC25A37 SOD2 SPI1 SRGN STXBP2 TBXAS1 TIMP1 TKT TMSB10 TMSB4X TNFRSF1B TREM1 TSPO TYMP TYROBP UPP1 VCAN VSIR ZEB2 ZFAND2A
Column: 41467_2022_33780_MOESM3_ESM.xlsx-Table_S26-Unnamed_6

Genes (155): ACSL4 ADRB2 AHNAK AHR AKAP13 ALOX5 ALOX5AP ANKRD28 ANXA1 AREG ARHGAP18 ARHGDIB ASAH1 ATP1B3 ATP6V1F BACE2 BHLHE40 BIRC3 BZW1 CALB2 CAPG CD44 CD69 CD82 CD83 CD9 CDC42EP3 CKLF CLIC1 CLU CPA3 CREM CSF1 CSRNP1 CTSD DDX3X DDX3Y DNAJA1 DUSP10 DUSP6 EFHD2 ELL2 EMP3 FAM107B FCER1G FOSB FOSL2 FTH1 FXYD5 GALC GATA2 GLUL GNPTAB GPR65 H3-3B HDC HIF1A HPGD HPGDS HSP90B1 HSPA5 ICAM1 ID2 IDS IL33R ITGAV KDM6B KIT LAPTM4A LAPTM5 LAT LAT2 LMNA LTC4S MAOB MAP3K8 MAPK1 MCL1 MRPS6 MS4A2 MYADM NDEL1 NFE2L2 NFKB1 NFKB2 NFKBIA NFKBID NFKBIZ NR4A1 NR4A2 NSMCE1 PAK1 PALM2AKAP2 PHF20 PLAUR PLIN2 PLK3 PPP1R15A PPP1R15B PRDX1 PRNP PTGS1 RAC2 RANBP2 RASGEF1B RASSF5 REL RELB RGS1 RGS13 RGS2 RHBDD2 RHEX RNF130 RPL36AL S100A4 S100A6 SAMSN1 SAT1 SDCBP SELENOK SEPTIN2 SERPINB1 SGK1 SH3BGRL3 SIGLEC6 SKIL SLC18A2 SLC24A3 SLC2A3 SLC7A5 SMIM3 SQSTM1 SRGN STX11 SYAP1 SYTL3 TAGLN2 TMOD3 TNFAIP3 TNIK TPSAB1 TPSB2 TPSD1 TUBA1A TYROBP VAPA VEGFA VIM VPS37B VWA5A YWHAZ ZEB2 ZFAND5 ZNF331
Column: 41467_2022_33780_MOESM3_ESM.xlsx-Table_S27-Unnamed_6

Genes (281): A2M ABCA8 ACTA2 ACTN1 ADAMTS1 ADD3 AEBP1 AKAP12 ALDH1A1 ALDH1A3 ANXA5 AOPEP APCDD1 APOD ATRAID BDH2 BEX3 BGN BSG BST2 BTG2 C1R C1S C7 CALD1 CALU CAMK2N1 CAVIN1 CAVIN3 CCDC80 CCN1 CCN2 CD248 CD302 CD63 CD81 CD99 CEBPB CEBPD CERCAM CFD CFH CHPF CLEC11A CLIC4 CNN3 COL14A1 COL15A1 COL18A1 COL1A1 COL1A2 COL3A1 COL4A2 COL6A1 COL6A2 COL6A3 COL8A1 COX7A1 CPED1 CPQ CRISPLD2 CRTAP CRYAB CSRP1 CST3 CTSB CTSF CTSK CTSL CXCL12 CYB5R3 CYBRD1 CYGB CYP1B1 DCN DDIT3 DDR2 DIO2 DKK3 DNAJB4 DNAJC1 DPT DST ECM1 EDNRA EFEMP1 EFEMP2 EGR1 EID1 ELN EMILIN1 EPHA3 EPHX1 F10 FAM114A1 FBLN1 FBLN2 FBLN5 FCGRT FGF7 FGFR1 FHL2 FKBP10 FMOD FN1 FOS FOSB FOXF1 FSTL1 FXYD1 FXYD6 GAS6 GEM GGT5 GLT8D2 GPM6B GRINA GSN GSTM2 GSTM3 GSTM5 GSTP1 HES1 HSD11B1 HSPB6 HTRA1 ID1 ID3 IER2 IER3 IFITM3 IGF1 IGFBP2 IGFBP4 IGFBP5 IGFBP6 IGFBP7 ISL1 ISLR ITGB1 ITM2B ITM2C JUN JUNB KANK2 KLF10 KLF4 KLF9 LAMB2 LAPTM4A LGALS1 LGALS3 LGALS3BP LHFPL6 LMO4 LRP1 LRPAP1 LTBP1 LTBP3 LTBP4 LUM MAP1B MATN2 MDK MEIS2 MFAP2 MFAP4 MFGE8 MGP MGST1 MKX MMP14 MMP2 MMP23B MOXD1 MT2A MXRA7 MXRA8 MYL9 MYLK NBL1 NDN NDRG2 NENF NFIA NFIC NFIX NR2F1 NR2F2 NR4A1 NUCKS1 OLFML3 PAGE4 PALLD PAM PAMR1 PARVA PCOLCE PDGFRA PDGFRB PDLIM7 PEMT PGRMC1 PHLDA1 PID1 PKIG PLAC9 PLD3 PLEKHA5 PLPP3 PLTP PLXDC2 PMP22 PODN PPIC PRELP PRNP PRRX1 PSAP PTGDS PTN QSOX1 RAB34 RARRES1 RARRES2 RASD1 RBBP7 RCN1 RCN3 RHOB RHOBTB3 RNASE4 RND3 RORB RTL8C S100A13 S100A6 SCN7A SDC2 SELENOM SELENOP SEPTIN11 SERPINE1 SERPINF1 SERPING1 SERPINH1 SFRP1 SFRP2 SMIM3 SOD3 SPARC SPARCL1 SPOCK3 SPTBN1 SRPX SSPN SYNE1 TAGLN TCEAL4 TCF21 TENT5A TFPI TGFB1I1 THBS1 TIMP1 TIMP2 TIMP3 TMEM98 TPM1 TPM2 TPM4 TPST1 TSPAN3 TSPAN4 TUBA1A UACA VCAN VIM VKORC1 ZBTB20 ZFP36L1
Column: 41467_2022_33780_MOESM3_ESM.xlsx-Table_S28-Unnamed_6

Genes (141): ADH5 ADI1 ADIRF AMD1 ANXA3 ANXA5 AP2S1 APRT ATP5IF1 ATP5MC2 ATP5MC3 ATP5MF ATP5MJ ATP5MK ATP5PF ATP6V1G1 BEX3 BNIP3 BRK1 CD24 CENPX CHCHD2 CHMP5 CIB1 CKB CLTA CMPK1 COPZ1 COX5A COX6B1 COX7A2L COXFA4 CYB5A DBI DCXR DSTN DYNLT1 ECHS1 EDF1 EEF1A1 EEF1G EEF2 EIF3E ELOB FAM162A GABARAP GABARAPL2 GLO1 GNB2 GPX4 GTF3C6 H1-0 H2AJ H3-3A HDLBP HINT1 HMGN2 HOXB13 HSBP1 IDH1 KLK4 KRT18 MAGED2 MARCKSL1 MIF MLF2 MPC2 MSMB NACA NANS NDUFC1 NDUFV2 NKX3-1 NME4 NUPR1 PARK7 PCBD1 PEBP1 PHPT1 POLR2L PPDPF PPIA PRAC1 PRDX2 PRDX3 PRDX5 PRDX6 PSMD8 PTMS RACK1 RPL10A RPL12 RPL14 RPL15 RPL29 RPL3 RPL31 RPL36 RPL37A RPL41 RPL5 RPL7 RPL7A RPL8 RPLP0 RPS15 RPS18 RPS24 RPS27L RPS4X RPS6 RPS8 SCP2 SEC61B SEC61G SERF2 SKP1 SMS SORD SPDEF SRP14 SRP9 ST13 SUMO2 TALDO1 TBCA TCEA3 TMEM141 TMEM230 TPD52 TPT1 TSTD1 TXN TXNDC17 UQCR10 UQCR11 UQCRH UQCRQ VDAC1 YWHAE YWHAQ
Column: 41467_2022_33780_MOESM3_ESM.xlsx-Table_S29-Unnamed_6

Genes (256): A2M ABCB1 ACTN4 ADAM15 ADAMTS1 ADCY4 ADD1 ADGRF5 ADGRL4 AIF1L ALPL ANXA2 APOLD1 APP AQP1 ARGLU1 ARHGAP29 ARL15 ARL2 ASS1 ATP1A1 ATP5PF BCAM BCAP29 BHLHE40 BMPR2 BST2 CALCRL CALM1 CAPZA2 CAV1 CAV2 CAVIN1 CAVIN2 CAVIN3 CCDC3 CCDC85B CD151 CD320 CD34 CD59 CD81 CD9 CD93 CD99 CDC37 CDH5 CDKN1A CLDN5 CLEC14A CLEC3B CLIC4 COX17 CRIP2 CRYBG3 CTNNA1 CTNNB1 CXCL12 CYB5R3 CYYR1 DEPP1 DLL4 DOCK9 DSTN DUSP1 ECSCR EDN1 EFNA1 EFNB2 EGFL7 EGR1 EMCN EMP1 EMP2 ENG ENPP2 ENTPD1 EPAS1 ESAM ETS2 FAM107A FBLN5 FDPS FEZ2 FKBP1A FKBP9 FLOT1 FLT1 FN1 FOS GABARAPL2 GADD45B GAS6 GIMAP1 GIMAP4 GIMAP5 GIMAP7 GJA4 GLUL GNAI2 GNAS GNG11 GNG5 GSN HBEGF HEG1 HES1 HEY1 HLA-C HLA-E HSPG2 HYAL2 ICAM2 ID1 ID3 IER2 IFI27 IFI6 IFITM1 IFITM2 IFITM3 IFNGR1 IGFBP2 IGFBP3 IGFBP7 IL33 IL3RA INSR ITGB1 ITM2B JAG1 JAG2 JAM2 KCTD12 KLF2 KLF4 LAP3 LAPTM4A LDB2 LEPR LEPROT LIFR LIMA1 LIMCH1 LIMS2 LMCD1 LPCAT2 LRRFIP1 MAP4 MCTP1 MECOM MEF2C MGP MGST2 MGST3 MMRN2 MRPL33 MT2A MTUS1 MYCT1 MYH9 MYL12A MYL12B NAA38 NEDD9 NHERF2 NNMT NOTCH4 NPDC1 NRN1 PALMD PDLIM1 PECAM1 PIK3R3 PKIG PLK2 PLLP PLPP1 PLS3 PLSCR1 PLVAP PNP PODXL POMP PPA1 PPP1R14A PRSS23 PTMA PTMS PTPRB PTTG1IP RAC1 RAMP2 RBPMS RDX RHOA RHOB RHOC RNASE1 S100A13 S100A16 S100A6 S1PR1 SAT1 SEC14L1 SELENOW SEMA3G SERPINB6 SERPING1 SLC44A2 SLCO2A1 SOCS3 SOX17 SOX18 SPARC SPARCL1 SPRY1 SPTAN1 SPTBN1 SRGN SRP14 STMN1 STOM SWAP70 SYNE2 TACC1 TAGLN2 TCF4 THBD THSD7A TIE1 TIMP2 TIMP3 TINAGL1 TJP1 TM4SF1 TMEM109 TMEM88 TMSB10 TSC22D1 TSPAN2 TSPAN7 TSPO TXNIP UACA UTRN VAMP5 VAT1 VEGFC VIM VWF WARS1 WWTR1 YBX3 YWHAH ZFP36
Column: 41467_2022_33780_MOESM3_ESM.xlsx-Table_S30-Unnamed_6

Genes (55): ANXA1 ARHGDIB BTG1 CCL5 CD2 CD3D CD3E CD44 CD52 CD7 CORO1A CREM CRIP1 CST7 CXCR4 CYTIP DUSP4 ENO1 FXYD5 GNG2 HCST HLA-A HSPA8 IL2RG IL32 IL7R ISG20 LCK LEPROTL1 LSP1 LTB MT1E MT1F MT1G MT1X MT2A PGAM1 PGK1 PTPRC PTPRCAP RAC2 RGCC RGS1 S100A4 SAMSN1 SARAF SH2D2A SH3BGRL3 SOD1 SPOCK2 SRGN TMSB4X TNFAIP3 TNFRSF1B YPEL5
Column: 41467_2022_33780_MOESM3_ESM.xlsx-Table_S31-Unnamed_6

Genes (187): ABCA8 ADD3 ADIRF AHNAK AHR AKAP12 ALDH1A1 ANXA2 ANXA5 AP1S2 APP ARHGAP15 ARPC1B ATF3 ATP6AP2 BEX3 CADM2 CALM2 CAP1 CAVIN3 CBR1 CD59 CD81 CD9 CDH19 CEBPD CHADL CHL1 CLIC4 CLU CMTM5 CNN3 CNP COL1A2 COL9A3 COMT CRYAB CSRP1 CST3 CTNNA1 CTNNAL1 CTSF DBI DKK3 DST DYNLL1 EGFL8 EGR1 EID1 EMP2 EPB41L2 ERBB3 FADS1 FADS2 FBLN5 FOS FOSB FSTL3 FTH1 FXYD1 GAS7 GATM GFRA3 GPM6B GPR155 GSN HSPA2 HTRA1 ID3 ID4 IFITM3 IGFBP5 ITGB1 ITM2C JUNB KLF4 L1CAM LAMP1 LAPTM4A LGALS1 LGALS3 LGALS3BP LGI4 LMBRD1 LPL LTBP4 MAP1B MAPRE2 MARCKS MATN2 MBP MDK MFGE8 MIA MORF4L1 MPZ MT1E MT1M MT3 MXRA8 NCAM1 NDRG2 NRXN1 NRXN3 PCDH9 PDK4 PDLIM4 PEBP1 PGRMC1 PHLDA3 PIK3R1 PLEKHB1 PLK2 PLLP PLP1 PLPP1 PMP2 PMP22 PON2 PRIMA1 PRNP PRSS23 PSAP PTN RARRES2 RASSF4 RDX RGCC RHOB RHOC RNASE1 RNF130 RTL8C S100A10 S100A6 S100B SAMHD1 SBDS SBSPON SCCPDH SCN7A SECISBP2L SELENOM SELENOP SELENOW SEMA3B SERINC1 SERPINE2 SERPING1 SGCB SGCE SKP1 SLC22A17 SNCA SOD3 SORBS2 SOX2 SOX4 SPARC SPP1 SPTBN1 SPTSSA SRSF3 ST6GALNAC2 STMN1 SYT11 TBCB TCEAL4 TGFBR2 TIMP3 TMEM176A TMEM176B TMOD2 TSC22D4 TSPAN15 TSPAN3 TSPAN8 TTYH1 TUBA1A TUBA1B VIM VWA1 WSB1 YWHAE ZBTB20 ZEB2 ZFAND5
Column: 41467_2022_33780_MOESM3_ESM.xlsx-Table_S32-Unnamed_6

Genes (402): ABHD2 ACYP1 AGR2 AGTRAP AK1 AKAP9 AKR7A2 ALCAM ALDH1A3 ANG ANKRD37 ANKRD66 ANXA2 ANXA5 ANXA7 APOO APP AQP3 ARFIP2 ARHGAP18 ARHGAP6 ARL3 ARMC3 ATP5IF1 ATXN7L3B BACE2 BAD BAIAP2 BCL2L1 BICDL2 BLCAP BNIP3 BORCS7 BSCL2 CABCOCO1 CADM1 CALM1 CALM2 CALML4 CAPS CAPSL CAT CBR1 CBR3 CC2D2A CCDC146 CCDC170 CCDC28A CCDC30 CCDC74A CCDC78 CCN1 CCND1 CD164L2 CD24 CD59 CD9 CDH1 CDHR3 CDS1 CEBPD CETN2 CFAP126 CFAP144 CFAP157 CFAP210 CFAP263 CFAP298 CFAP300 CFAP36 CFAP43 CFAP45 CFAP53 CFAP69 CFAP73 CFAP77 CFAP91 CHMP2B CHMP5 CHPT1 CIB1 CIMAP1B CIMAP3 CKB CLDN10 CLDN3 CLDN4 CLIC1 CLMN CLSTN1 CLTA CLXN CMTM8 COA3 COMT COPRS COQ4 CRACR2B CREB3L4 CRIP2 CSNK1A1 CSPP1 CTNNA1 CTXN1 CYB561 CYP27A1 CYSTM1 DALRD3 DDAH1 DDAH2 DDR1 DMKN DNAAF11 DNAAF3 DNAH11 DNAH6 DNAI2 DNAI4 DNAL4 DNALI1 DNPH1 DPCD DPP7 DPY30 DRC1 DRC3 DRC8 DRC9 DSP DSTN DTX3 DUSP14 DYDC2 DYNC2I2 DYNC2LI1 DYNLL1 DYNLRB1 DYNLRB2 DYNLT1 DYNLT2B EFHC1 EFNA1 EHF EIF4EBP3 ELAPOR1 ELF3 ENKUR EPCAM ERGIC3 F11R FAM174A FAM174B FAM216B FAM229B FAM3B FAM3D FAM81B FANK1 FARP1 FLNB FOXA1 FOXJ1 FOXP1 FTH1 FXYD3 GABARAP GDF15 GET1 GFPT1 GMDS GMPR GNG5 GOLM1 GON7 GSTA4 GSTP1 H1-2 H2AC6 H3-3A HDGF HIPK1 HMG20B HMGN2 HMGN3 HNRNPF HOXB13 HSBP1 HSPBP1 IDH2 IFT22 IFT27 IFT43 IFT46 IFT57 IK IRF6 JUP KIF9 KLF5 KRT18 KRT8 LAMC2 LGALS3 LMO7 LRRC23 LRRC26 LRRC34 LRRC46 LRRC71 LRRIQ1 LYPLA2 MAFF MAP3K19 MAP9 MAPK10 MAPRE3 MARCKS MARCKSL1 MED25 MESP1 MGST3 MLF1 MLPH MNS1 MOK MORN2 MORN5 MRPL57 MS4A8 MYCBP NANS NBL1 NDUFAB1 NDUFAF3 NDUFB1 NDUFC1 NEDD4L NEDD9 NEK11 NELFE NET1 NFIX NGRN NKX3-1 NME5 NME7 NPHP1 NUCB2 NUDC NUDT4 NUPR1 ODAD4 ODC1 OSCP1 OSER1 P4HTM PACRG PCM1 PCSK1N PDLIM3 PDLIM4 PEBP1 PERP PFN2 PHGDH PKIG PLIN3 POLR2I PPDPF PPIL6 PPOX PPP1R1B PPP1R7 PPP3CA PRAC1 PRDX1 PRDX5 PSENEN PTOV1 PTPRN2 PYGB RAB11B RABL2A RABL2B RARRES2 RASD1 REXO2 RFX2 RFX3 RGL2 RIIAD1 RNASE4 ROMO1 ROPN1L RPA3 RSPH1 RSPH4A RUNX1 RUVBL1 RUVBL2 S100A11 SAT1 SAXO2 SCCPDH SDC4 SDHC SECISBP2L SELENBP1 SELENOW SERINC2 SKP1 SLC12A2 SLC22A4 SLC39A4 SLC44A4 SMIM14 SMIM22 SMPD2 SMYD2 SNTN SOX4 SOX9 SPA17 SPACA9 SPAG1 SPAG16 SPAG6 SPAG8 SPATA17 SPATA33 SPDEF SPEF1 SPEF2 SPINT2 SPR SRI SSBP4 STOX1 STXBP6 TACSTD2 TAX1BP1 TBCA TBX3 TCEA3 TCTN1 TEKT1 TEKT2 TFF3 TGIF1 TGM3 TIPARP TJP3 TM9SF1 TMC4 TMC5 TMED10 TMEM107 TMEM123 TMEM14A TMEM14B TMEM219 TMEM231 TMEM59 TNFRSF19 TOB2 TPPP3 TRAF4 TRIQK TSPAN1 TSPAN13 TSPAN3 TSPAN6 TSTD1 TTC29 TTLL7 TUBA1A TUBA4B TUBB4B TUSC3 UBE2E3 UBXN11 UFC1 UGDH VAMP8 VMP1 VPS35 VSTM2L VWA3A WDR13 WDR38 WDR45B WDR54 WLS XBP1 YWHAE ZBBX ZG16B ZKSCAN1 ZMYND10 ZNF385A ZNF428 ZSCAN18
Column: 41467_2022_33780_MOESM3_ESM.xlsx-Table_S33-Unnamed_6

Paper: PMC9562361 (part 1 of 9)
